Paper: PMC2822536
Gene lists read by software from the paper's tables and supplementary files (Rummagene). Names were converted to human gene symbols, whatever the organism studied; row order is not kept.

Column: 1471-2164-11-S1-S8.nxml--Group_2
Caption: platform-dependency of expression signals. The normalized expression of the same two genes, FOXA1 and GATA**3**  The "close neighbors" groups of synchronously expressed bimodal genes for Sorlie295 data set.a Italics - breast cancer-associated genesSTAT1ISG15MX1CXCL10PLSCR1
Genes (5): DNALI1 ESR1 GATA3 AR FOXA1

Column: 1471-2164-11-S1-S8.nxml--Group_3
Genes (5): PLAUR TMEM158 COL11A1 ADM GABRP

Column: 1471-2164-11-S1-S8.nxml--Group_5
Genes (5): STAT1 MX1 PLSCR1 CXCL10 ISG15

Column: 1471-2164-11-S1-S8-S1.xls-Bi-modal_genes-LEGEND
Caption: dataset of 295 early breast cancer samples run on two custom cDNA array platforms [**1**]  Additional file 1The list of bimodal genes (866). Worksheet 1. Data pre-processing. Describes pre-processing workflow for each data set. Worksheet 2. Bimodal genes. Includes list of 866 bimodal genes (see Results)  Click here for file
Genes (861): SYNGR3 KRT86 ASNS DKK1 TAP1 SIRPG CXCL14 MYOC BAMBI SOD2 KRT15 RB1 ADAMDEC1 VAV3 RECK ITGA6 IFIT3 LSM1 PSMC5 HOXA5 SIT1 PROM1 LAMTOR2 CD70 KRT6B TMT1A LAMC1 PLCG2 LY6E RAMP1 GLDC AP2B1 CD4 ZNF43 CXCL12 SPON2 MMP15 ID4 MMP1 XBP1 CDC42BPA EGR3 P2RX2 GFRA1 BRF2 FGF13 MCCC2 IL2RG MYO5C KRT13 PROZ SELL LCN2 PIM2 RAD23A TFRC PRELP H2BC5 GTPBP4 LOXL1 GLRX TRIM36 CCNO GMPR NELL2 SH3BP1 ECM2 DKK3 SV2B BCOR MXI1 CD74 GINS2 BLVRA GCHFR UBD SERPINB5 SRD5A1 CCNB2 WIF1 IMPA2 HTRA1 SLCO1B3 MUC1 FGG MXRA5 EMC8 SCCPDH TPPP3 NME2 RRS1 PIK3R1 ADM FZD1 LRP8 DSC2 RNASE1 NCAPD2 MID1 SPINK2 CDKN2A ACAP1 NCALD NAT1 AGR2 SPIB CXCL11 PRSS23 COL4A6 IL37 CNGA1 NUDT21 DIO3 BBC3 SYNCRIP PLSCR1 CHI3L1 GDF15 EIF4EBP1 COL10A1 SERPINI1 PYGL GGH KCNJ3 TSPAN12 ALDH3A2 PVALB TNFRSF11B MRPS30 MMP12 MTHFD2 BDNF MT2A IRAK3 HEXIM1 C7 SERPINA5 STC1 DIO2 COL19A1 CXCL13 NDRG2 DNASE2B AMHR2 CTSC ZBTB16 SIX1 BCL11A SCGB1D2 LGI1 UCK2 CDT1 MMP14 EBP DPYSL4 CDK6 FLRT2 RLN2 ORM1 MTERF3 OAS2 NDP MYH11 HSBP1 SF3B3 PSMD11 FGF9 TF AMH MAGEA12 IL6 CCNG2 SORBS2 KRT81 CHMP1A MFGE8 ECM1 CFH SKAP1 TBX3 SEMA3B RAB5C COL4A5 DUSP6 CD3G TCF4 TP63 INHBB DEPP1 C3AR1 LYPD3 RIMS2 MS4A1 DUSP9 RHCG TGFBI MAD2L1 DLGAP5 SNPH AR AQP9 CA3 BEX3 APRT RIGI GUCY1A2 PTK2 FOS LRIG1 CEBPG HOXB6 GALNT3 TUBB3 ZBTB18 EEF1A2 CEACAM6 IL17B SCGB2A2 TFF1 FAM171A1 CEP43 CEACAM5 ACOX2 MMP17 HLA-E SLC27A2 MAPK13 GZMA PSD3 KLRB1 SLPI PNLIPRP2 NR4A1 REEP1 ZFP30 COL6A1 MMP13 SYBU HLA-DPB1 LRBA LY6D CRAT KITLG SCUBE2 KDM4B CYTIP CHPT1 LIPE AGTR1 SFRP4 GRB7 SLC7A10 PENK PTHLH FBP1 SPP1 NUPR1 PYCARD RASIP1 CXCL10 CALML5 RUNDC3A CCK CA8 PLAUR IL12RB2 TPI1 MMP11 SYT13 CD48 ALDH3B2 IFI6 PLAT LRP1 RNF6 TNNT2 RNF19A KLK11 CD19 BARX1 ACTG2 ACTR3B BIRC5 CX3CL1 MAGOHB CKS2 THBS4 SPON1 TXN SCG3 AKR1C4 MREG EDNRB SORBS1 MAPT LTB ABCC3 UBE2V2 CELSR1 MIA MYBL2 HOMER1 APOD CCL19 TASOR2 AURKA POU2F2 AHSG MYOD1 DUOX1 H1-10 IL6ST H2BC21 MAGEA1 PTGDS TNNI3 ELOVL2 NOP53 KLF5 STEAP3 RAB5IF RGS2 BCL2 CYP2A6 NEK4 IER3 SH3BGRL GADD45G DSC3 TYMS GRIA2 S100A8 PHGDH GRB14 MRAS MYRIP CFTR AGT PTN IDO1 LBP PPP1R26 DLK1 TTK COX6C VSX1 DIO1 HOXB13 ENTREP3 IRS1 CDH4 CCL13 UTS2 ABAT MYBL1 MAOB TLE1 ANXA3 HSPB8 RANBP1 ENO1 PLOD1 AQP7 ESPL1 S100A9 KRT16 CCNA1 SGK3 FKBP4 CHST11 S100A7 PLXNB3 MME KIF23 SPARCL1 GPSM2 KLK8 S100A14 CA12 PTPRC PCDH8 CDH7 KLK10 KLK5 NFE2L3 MRPL12 CLDN10 CHN1 MLC1 CITED1 FGFBP1 CLDN1 VGLL1 TRIM29 PRC1 RBP1 KIFC1 IL15 NPDC1 ASPN PTDSS1 IL23A PTPN13 UBE2C CAMP POU3F2 RAPGEFL1 SH3BGR IFI27 NME1 IFI44 MTARC1 KCNK1 LMNB1 LPAR6 PTPRN2 EPHA4 ALDH2 MMP9 ASS1 HMGCS2 CLEC5A SPARC LAMB2 MAP3K1 ERBB2 PPP1R3C NKX2-2 BSN MGLL VEGFA OVGP1 MAPK8 CMC2 FGFR3 IFI30 TSPAN8 CUX2 HOXB2 CP PBK TTYH1 FCER1A MRTFB SLC9A2 C1RL LAMB3 QDPR GAMT UBE2L6 MARCO HBA2 GAD1 MGAT4A SLC26A3 PDE4DIP TGM1 HSD17B1 HLTF SERPINA3 GIMAP5 TRIM23 ANPEP MSMB IGFBP5 RSAD2 CXCL9 CCL18 OAS1 SLC1A1 COL5A3 ZNF134 ARHGAP22 SULT2A1 FRY NDRG1 AZGP1 TCN1 ISG15 ENAH GSTT1 MCM7 PLSCR4 RRP1 CCL23 INSM1 STAT1 SLC28A1 KIF3A ADAM8 STS MRPS33 PRAME FOXG1 IDS THNSL2 VWF TIMP4 GSTM3 MPDZ FOXA1 BMPR1B TPSG1 MYOM2 ZNF652 ITPRID2 ICAM1 CCT5 MT1G FMO2 GPX3 ITGBL1 SLC39A6 TTLL4 CDC45 IL1R2 ECEL1 OTOR DST SLIT2 PCBP3 IFITM1 RPRM CBX8 SCD PSMD3 RUNX2 TAF7 SLCO1A2 MS4A3 TCIM OLFM1 STX1A MYB NDN CERS2 ARGLU1 ABCC8 FAR2 DDIT4 ART3 CKB FBN1 MIPEP LAMP5 NIBAN1 GABRP TNNT1 CLNS1A CFB FZD9 KPNA2 AGPS HAND2 HLA-F OCA2 SIM2 C3 CYP2B6 TRH GREB1 DHRS2 EVL RACGAP1 WWOX FLNB EPAS1 IFNG KCNK5 PSMB9 BAIAP3 S100G PFKP INHBA PDZK1IP1 LAPTM4B RAMP3 EXOSC4 ERAP1 ISG20 IGFBP2 FGF12 PNMT PLA2G4C EGF COL1A2 PLAAT3 ZIC1 PMP22 HAGH EGR1 RRAD HMGB2 TXNIP EPHX2 FCGBP SOX11 S100P ENY2 THBS2 RARRES1 UBE2E3 CXCL8 CENPE CPB1 TGFB3 MCCC1 MED24 FBLN1 HTN1 FERMT2 SPEF1 MDFI TRIB1 TM4SF1 RTN1 SERPINA1 ADAM12 H2AC4 MNAT1 LAD1 GLA CSTB C3orf18 EPHB1 DUSP4 YBX1 TFPI2 ATP6V1B1 LDHB CROT DIRAS3 FADS1 DYNLT3 ASH2L PLCB1 PCM1 SLC25A37 QPRT CCL11 GSTA3 ELOVL5 GLI3 PDXK ARHGAP29 POSTN PAPSS2 TNS2 YWHAZ ANK3 PDCD4 PTGES SYNM AGL HRK KRT14 PGK1 TGFBR3 CCNL2 CTDSPL MX1 NID2 BFSP1 GMNN LTF CDC14A TACO1 NPY1R SCRIB FEN1 CYBB IRF9 SAG ACACB INTS13 CALD1 ALDH6A1 PPP1R1A CYP4B1 FN1 AOC2 ATP6V0A4 PLAAT4 FOXD1 PLXNA2 RAD21 TGFA BCAS1 RHOH ITPKA TESC ARMCX2 FADD ARMCX1 GJA1 SERPINA6 CHAD USP10 KYNU LYVE1 NAE1 OLFM4 CENPA HOXB5 MYOF MATN3 PSAT1 CRBN DUSP2 SOX10 PLIN1 TFF3 WT1 EREG FGF18 MICAL2 CTSD COL5A2 DCN CYC1 MTA1 MX2 SEMA3C PGR FBXO2 SLCO4A1 MAOA STXBP3 IRX4 CRTAM CTPS1 PIP KIF13B CCR1 USP13 KLK6 GNG13 F13A1 CROCC HBB KRT1 CD247 ATP6V1C1 CEACAM7 CAPN6 MLANA PMP2 C1GALT1 PDE8B TCAP CCN6 COL11A1 CA2 PPIC H1-3 CHEK1 TFPT FMO5 TNF LILRA4 PTGER3 RIBC2 SIAH2 CORO1A LZTFL1 IFRD1 CALB2 HSF1 DNALI1 SLC12A2 MAGED2 GATA3 HDAC11 SQLE ADAMTS7 TM4SF4 ORC1 REPS2 WNT11 PLA2G10 COL6A3 IGF1 KCNK3 DACH1 STARD3 PDZK1 KIF11 SLAMF7 LHX1 DEFB1 MINDY1 H1-5 RIPK2 CNR1 BANK1 WIPF2 CRABP1 ISYNA1 GCNT1 FABP7 GALNT10 GRP ADH1C NOX4 SPOCK2 ADORA2A MCM2 SCN3A SGCE AKR7A3 DNAJC12 LRP2 PEG10 CLCA2 GEM P3H2 ATF5 PJA2 MGP FADS2 CDH11 ORC6 TYMP FASN SLC16A4 PTMS SPAG6 IGLL1 RBBP8 NUDT1 GZMK PCSK6 BEX1 CPSF1 CNGA3 NDUFA5 CILP ACKR1 AMD1 CRYAB ESR1 IL27RA LRRC59 EGFL6 TFAP2B NLRP2 TCEAL1 EPYC GZMB TSPAN32 HLA-G UGT8 BACE2 EIF2AK2 CSTA ALOX15B TRIP6 MFAP2 KLK7 FOSB VEGFD
